Paper: PMC6738113 (part 7 of 9)
Gene lists read by software from the paper's tables and supplementary files (Rummagene). Names were converted to human gene symbols, whatever the organism studied; row order is not kept.

Column: 41416_2019_477_MOESM10_ESM.xlsx-HCT-0-120-ID
Caption: peaked between 30 and 60 min following stimulation (Fig. 4a, b and Supplementary Table **8**)  Supplementary Table 8
Genes (510): CCDC30, NRBP2, CNTRL, PNRC1, HMMR, E2F2, SLC22A31, ATF7, TMCC1, CCDC121, MPIG6B, ABHD14A, RHBG, CLCN1, CARD8, KRCC1, RHBDF1, TRIM69, OSBPL7, DOLK, FBXL6, FRAT1, EIF5A2, CCDC78, MAP2K5, DNASE1, PCF11, OXSM, CIMIP2B, HOXA13, CCNL2, GCNT3, THAP2, RPGRIP1L, MTCL2, ARRDC4, SLC25A25, THBS4, STC2, C1orf116, PPP1R3B, NPIPB15, PRMT6, GFY, NR6A1, IL17RC, RASSF4, C5orf34, MMEL1, ERRFI1, ZSCAN20, H2BC15, PMS1, EME2, ARHGEF26, ANGPTL4, TAS2R3, ZBTB43, PIGQ, OXCT2, THAP10, THNSL1, CORO7, SETD6, ANKRD34A, KDM8, SNRK, LIF, POFUT4, CITED2, BANP, ZNF554, SCAPER, ZNF525, RGS5, KDM6B, MUC12, APOLD1, MEIOSIN, ADAMTS6, CYP1A1, NR2F2, FJX1, GPRIN1, BCORL1, ZNF585A, RAG1, ARMCX5, GPRIN3, CDC6, CDK8, CYP46A1, CNPY4, TAF9B, PTP4A3, ADSS1, PFKFB4, SAP30, RHBDD2, KCTD14, SAMTOR, FNTB, FBXO33, MSTO1, WNT6, KLF6, C13orf46, UNKL, HOMER2, H4C14, ZNF112, MMAA, TCEANC, LYSMD4, RHOT2, PAX8, ATAD3B, TBX18, ZMYND19, WDR90, KIAA1586, NPIPB12, MARCHF3, ADGRB2, ZNF608, DHRS3, RAB3A, YEATS2, DES, PTPRB, NFIA, KBTBD8, DYRK1B, MOB3A, FAM111B, CXXC4, SRSF5, SMIM3, RAB5IF, KLF4, PHLDB2, CCDC62, CNTN1, NEIL3, SPRY1, DDIT4, RRAGC, TOE1, MEGF6, LIN37, PAQR6, FPGT, HOXA5, TIPARP, H2BC4, C2CD2L, DDIT3, FOSL2, PILRB, WDR53, MEX3A, MFAP3L, RNF214, ANO9, H1-4, JAKMIP2, MRM1, KCNJ15, RFX1, ATF2, E4F1, HOXA6, C19orf44, HOXB4, KLRD1, NME2, VSNL1, COL7A1, ARMC3, PSMC3IP, SCART1, FHIP2A, ARFGAP1, LRRC8E, ENC1, PDK1, GJA3, RAB27B, MYLK, PTGER4, RLF, BNIP3, HARBI1, ZNF654, NCEH1, HSPA8, TENT5C, CCDC110, VCPKMT, DHRS11, CDK5RAP3, COL16A1, EGR1, RBM12, KCTD6, CTU1, POLE2, NAT9, PSTK, TCF7L1, RUMY2, NOXRED1, SOX9, SPRTN, ACTRT3, FAAP24, RUMY3, YRDC, GPS2, GCNA, SLC2A1, SRP19, RUMY1, AHDC1, H2BC18, SGK1, MIS12, TSPYL2, SARM1, TYW2, MIF, ZNF77, HOXC4, TBX1, CD4, COQ10B, SYT15, BDKRB2, CEP290, IFT70A, TIMP3, MYEOV, CRACDL, PPP1R15B, ABHD11, AP4B1, SH3PXD2A, NAT1, CORO6, LTK, SNX33, RFESD, DUSP4, LCA5, EGLN3, ARRDC3, SNN, CLIP3, MRPL38, MMP23B, TCF7L2, PIK3R5, ONECUT3, OASL, PHKG2, LMTK1, E2F6, IQGAP2, ZNF367, CCNE1, ZCCHC7, CHAC1, SNAPC1, AUNIP, AEN, RHPN1, LMLN, MYBL1, MYC, SLC17A9, CLK3, ZNF587B, CCNL1, NOXA1, ADAM21, LRRC56, POGLUT2, RARA, GPR3, IRF2BP2, GBP2, HK2, FICD, ZNF860, ZFP36L1, AKR7A3, RPS6KL1, ZNF784, FAM47E, INTS13, SH3BGR, TADA2B, KLHL18, MICALL2, GDF15, HDAC10, C1QTNF12, ZNF609, ACTA2, GID4, TRMT1L, SACK1A, TDG, GSKIP, CASP8AP2, UCK1, CHPF2, CDKN2D, GDPD1, GBP3, CYP2S1, RNF168, KREMEN2, DNAI4, ZCCHC24, RTKN2, BOD1, LSMEM1, PTMS, ATG9B, CBLB, OGFOD2, RNASEK, INSIG2, KRTAP2-3, TMEM86A, ZFHX2, ZNF510, MPP3, APBB3, CHMP4A, HLF, ADM, FAM78B, JUNB, VASN, HELZ, LANCL2, GK5, HEMK2, CD72, CSRNP3, MAMSTR, H3-5, MBD4, TNFRSF13C, CDC25A, SNORC, PPIL6, NR1D1, KTI12, PANK1, NRGN, RHBDL1, YOD1, RNF24, PRR36, NR2F1, TELO2, SRSF2, KDM3A, IKZF2, TAS2R4, G2E3, NCOA6, BCL2L11, PDXP, NDUFAF5, PUS10, MAP3K8, ALS2CL, ZNF425, CDK11A, BHLHE40, ZCCHC12, LRIF1, ASGR1, ZG16B, CYB5R1, KLF7, CARNS1, KLRC2, ARSA, ADAM32, PTCH1, DNAJC12, H2AC11, SPNS1, NFKBIZ, GATA3, GPC2, AIFM3, PGGHG, SMAD7, BRCA1, ARID5B, KCTD11, DIPK2A, MYL5, ATP6V0A2, R3HDM1, MINAR1, NMI, PDGFB, HAPLN3, HSPBAP1, GPR15, CYP1B1, EXOG, FAM216A, ANLN, ZNF160, H4C15, PLEKHN1, GPRASP3, CXCR4, PEX12, SLX4IP, TRIM35, FOSL1, ZFP62, BMF, DDX20, HSPA1A, ELF3, ZNF572, AKAP3, LY6G5B, HILPDA, DCLRE1B, CDCA4, SLC2A3, MFSD2A, EIF4A1, ZNF449, ZBTB24, IRGQ, UBALD2, SMIM1, GIPR, CYP24A1, SLX1A, A2M, RAD9A, MAPK15, HERPUD1, PTTG1, GKAP1, NOD1, MARS2, CRY2, ANKDD1B, ZFHX3, DGCR8, SEMA4B, NAP1L5, FOXF1, TCIRG1, CCDC28B, DDX47, NTNG2, KIF14, RBM4, DGKQ, BCL11A, HSPA1B, ATP2A1, GPR87, PARP16, E2F1, ANKRD37, DUSP5, MIMS1, CALML6, CHRD, SPEF2, CRY1, C1S, C8orf58, BAIAP2L2, ZFP36, FBXO10, ADAM11, GBX2, CC2D1B, PDIK1L, KIF12, MIGA2, PPP1R3E, OPLAH, SYNPO2, LIN7B, WNK4, KMT2A, DCUN1D2, LBHD1, REC8, WRAP73, TFAP4, DUSP6

Column: 41416_2019_477_MOESM10_ESM.xlsx-HCT-0-120-Symbol
Caption: peaked between 30 and 60 min following stimulation (Fig. 4a, b and Supplementary Table **8**)  Supplementary Table 8
Genes (513): ZG16B, LIF, NTNG2, KCNJ15, ADSS1, ANKDD1B, ZNF608, ZNF449, KTI12, ATF7, VSNL1, YRDC, KREMEN2, RNF24, BHLHE40, CRACDL, ZNF77, GBP3, KIF12, PFKFB4, NOD1, ANGPTL4, GPC2, HDAC10, E2F6, ANO9, PAQR6, CTU1, IKZF2, FNTB, E2F1, CXCR4, KLF6, CLIP3, FBXL6, CARNS1, RHOT2, GSKIP, SLC17A9, KCTD14, OXSM, GPRIN1, KDM8, CYB5R1, DYRK1B, CD4, DDIT3, ZFHX2, CLK3, MT-ND3, RRAGC, LRRC8E, LTK, SLX4IP, THAP10, ASGR1, HOXB4, KDM6B, GPR3, TRIM35, DUSP4, MICALL2, C5orf34, H4C14, INSIG2, SPRTN, AHDC1, GFY, NR2F1, ELF3, IRF2BP2, DNAI4, SCAPER, FOSL1, AUNIP, WDR90, TCIRG1, ARFGAP1, LSMEM1, CCNE1, RAB3A, CDC25A, NPIPB15, SLC2A1, DCLRE1B, MSTO1, DUSP6, SNAPC1, CITED2, WRAP73, MPP3, TDG, PNRC1, RAB5IF, PEX12, HOXC4, ATG9B, HAPLN3, CSRNP3, HEMK2, TOE1, GBX2, KCTD11, KMT2A, SNN, ZNF367, CCDC121, PRR36, THNSL1, ZNF554, HELZ, PARP16, CYP46A1, HERPUD1, R3HDM1, PTPRB, PILRB, ZNF860, NFIA, MYEOV, SYNPO2, CHAC1, PDK1, C8orf58, TCF7L1, PPP1R3E, MT-ND5, SLX1A, ZNF572, APBB3, FHIP2A, HSPA1B, DNAJC12, TAS2R3, HSPA8, BCL2L11, BAIAP2L2, GATA3, MBD4, PTCH1, CRY2, FAM216A, HOXA6, ZSCAN20, H3-5, ZNF587B, RPGRIP1L, MT-ATP8, NME2, JUNB, CORO6, KDM3A, CYP24A1, PDIK1L, CDCA4, RHBDD2, TAF9B, SCART1, CCDC78, CCDC110, GPR15, POFUT4, EGLN3, IFT70A, NR1D1, BCORL1, MIS12, MEX3A, WNT6, ENC1, PPP1R15B, ADM, AKAP3, VASN, PLEKHN1, KRCC1, ZFP62, PRMT6, SRP19, DHRS3, ZNF525, THAP2, HOMER2, TIMP3, ZNF609, MMP23B, EIF4A1, CDC6, ZCCHC12, NR6A1, ARRDC4, FBXO10, TYW2, BDKRB2, TMEM86A, C1S, ZBTB43, TENT5C, NRGN, RAB27B, SEMA4B, GPRASP3, KIAA1586, STC2, SYT15, RNF168, SMIM3, ALS2CL, ARID5B, OGFOD2, PIGQ, ADAM32, ATP2A1, CBLB, ZMYND19, LY6G5B, AIFM3, RLF, IL17RC, PCF11, NMI, CCDC28B, ZFP36, RTKN2, LIN7B, LBHD1, GDPD1, SACK1A, PTTG1, ZNF654, LYSMD4, FPGT, UBALD2, SETD6, MAP2K5, RUMY1, SLC22A31, LMTK1, ZNF784, ARMC3, ARSA, AKR7A3, GJA3, SLC2A3, TCEANC, DES, RAG1, MYL5, GDF15, H1-4, ZFP36L1, COQ10B, THBS4, MT-ND4, GK5, CRY1, KLF7, SAMTOR, MRPL38, TSPYL2, DDX47, PPP1R3B, PUS10, KLHL18, SNORC, ABHD14A, KRTAP2-3, PMS1, MARS2, NAT9, MYBL1, CCDC62, NDUFAF5, CDK11A, CHRD, SPRY1, KCTD6, PAX8, HOXA13, CCDC30, TIPARP, FAAP24, SAP30, ADGRB2, EME2, ERRFI1, ADAMTS6, MPIG6B, MIMS1, FOXF1, MMEL1, POLE2, RASSF4, ATP6V0A2, SPNS1, ZNF510, ARMCX5, CCNL1, JAKMIP2, MUC12, CDK5RAP3, GKAP1, H2AC11, ZCCHC7, HOXA5, YOD1, NCOA6, FJX1, MAP3K8, H2BC18, KIF14, CHPF2, CD72, SNRK, DNASE1, ANKRD37, ZNF160, TNFRSF13C, NCEH1, NOXRED1, PDXP, HARBI1, FAM47E, OXCT2, RHBDL1, H2BC15, ATAD3B, GID4, LANCL2, HK2, MYLK, ZFHX3, TBX1, MIGA2, CCNL2, ZNF112, CYP1B1, RPS6KL1, GPS2, LIN37, RUMY3, DIPK2A, TAS2R4, PPIL6, RFX1, KLF4, OASL, RHBG, NEIL3, POGLUT2, ZCCHC24, SOX9, C1QTNF12, CEP290, RARA, SH3PXD2A, APOLD1, IRGQ, DUSP5, PTGER4, TMCC1, CALML6, BCL11A, CC2D1B, C19orf44, SGK1, NR2F2, ZNF585A, CDKN2D, NFKBIZ, RAD9A, H3C2, SNX33, ACTRT3, DGCR8, ABHD11, CHMP4A, CIMIP2B, MTCL2, CORO7, ARHGEF26, CYP2S1, AP4B1, PHKG2, GPRIN3, BOD1, MINAR1, E2F2, C2CD2L, GBP2, GCNA, COL7A1, RUMY2, DDX20, LRIF1, FBXO33, UCK1, EGR1, SRSF5, MOB3A, CXXC4, MRM1, NPEPL1, NOXA1, SLC25A25, MYC, MFAP3L, AEN, TFAP4, C1orf116, RHBDF1, DCUN1D2, LMLN, ADAM11, UNKL, SMIM1, H4C15, SPEF2, RBM12, EIF5A2, HLF, ADAM21, ONECUT3, CNPY4, ATF2, NRBP2, FAM111B, DDIT4, CASP8AP2, HMMR, REC8, OSBPL7, PTP4A3, CDK8, LRRC56, IQGAP2, CYP1A1, ARRDC3, CARD8, HILPDA, DGKQ, TBX18, BRCA1, PDGFB, SH3BGR, VCPKMT, ACTA2, RGS5, G2E3, RNASEK, CLCN1, SRSF2, ZNF425, DOLK, CNTRL, BNIP3, YEATS2, FAM78B, RNF214, PSTK, E4F1, MT-ND4L, TELO2, GIPR, SARM1, KLRD1, WNK4, MIF, HSPA1A, HSPBAP1, MMAA, COL16A1, CNTN1, OPLAH, MEGF6, MFSD2A, NAP1L5, SMAD7, PSMC3IP, MAMSTR, A2M, LCA5, FRAT1, KLRC2, NAT1, GPR87, BMF, WDR53, TRMT1L, RHPN1, TRIM69, RBM4, PTMS, RFESD, MEIOSIN, GCNT3, TCF7L2, PGGHG, FICD, PIK3R5, MAPK15, BANP, DHRS11, TADA2B, FOSL2, PHLDB2, ZBTB24, INTS13, KBTBD8, ANLN, ANKRD34A, PANK1, EXOG

Column: 41416_2019_477_MOESM10_ESM.xlsx-HKE-0-30-ID
Caption: peaked between 30 and 60 min following stimulation (Fig. 4a, b and Supplementary Table **8**)  Supplementary Table 8
Genes (1593): PPARD, DVL3, HYAL3, VAC14, CACNG8, MEI1, GNRH1, GUCY1A2, MYH14, PLEKHG6, HSD11B2, TARDBP, ADORA2A, RBBP8NL, CBLL1, MAP7D1, SHISA9, JUNB, RBM4, TMC1, LPAR5, SETD9, FAM117A, POLD4, OGDH, TTC14, COX6A1, CKB, RBM12B, FTL, KMT2D, MTCP1, GSTA4, FARSA, ZMAT5, TBC1D32, ZNF296, C2orf92, TMEM92, ATXN2L, PRSS8, SLC25A23, ARMC5, SMIM8, YBX3, CST3, EFHD1, NAE1, TAS2R5, LIMS2, TP73, SLC67A2, TMEM126B, CARM1, ZNF613, TAB2, SF1, ZBTB7C, TCF3, FAM222A, UBXN8, FGFRL1, MUC13, SMARCC2, ONECUT3, ZNF319, ARHGDIA, LHX4, PER1, RSPO1, CLHC1, KRTAP2-3, SRP14, NPIPA9, CARMIL2, PIGU, GABRE, IER3, LMF2, GAA, GORASP2, DTWD1, TMEM236, YJEFN3, PITPNM1, ZNF26, GATM, TXNDC17, KPNA5, SPOPL, SERPING1, BEAN1, ZDHHC17, HTR6, PPP6R1, NPIPA8, SETD1A, KCNH2, COL6A2, GXYLT1, PLEKHB1, RPS6KA5, FIBCD1, KRTAP2-1, PWWP3B, JUP, SHROOM1, POM121, TRAF5, G6PC3, SEZ6L2, GPSM3, TMEM11, ATAD5, THOC1, SAMD11, PIGN, NCOA6, TMX3, NFATC1, FBRSL1, IFT38, TFAP2A, PHF14, RAVER1, CDC14A, PDLIM7, BCS1L, FANCM, NR4A1, PRKG2, MSN, RRS1, MIDN, BRPF3, GRIN3B, CRACR2B, BACH1, BCL6, TCF7L2, IMPA1, POLN, MRPL38, TRIM6, AP5M1, PITX1, MRTFA, FHIP2B, ZFPM1, SH2D2A, ERO1B, ABTB2, WHRN, GAPDH, PARP15, H4C14, KRIT1, MTLN, PEMT, MED30, ECE1, DCUN1D1, FAM89B, SULT1A4, ZMYM6, TIMP1, KCNQ4, BCL9, NNT, ROBO3, SIRPB1, LRP2BP, MMEL1, CRTC1, ACTR6, EPHB2, DCUN1D4, FEZF1, ABCC9, DCAF4L1, TMX1, AP4B1, TMUB1, UPB1, TMED7, RANBP6, DNMT1, PTPN23, RPL26L1, TRABD, NKIRAS2, CNN2, RIF1, RBPMS2, MKI67, MLH3, H2BC26, IFI6, TUBG1, C6orf136, SULT1C2, PAK4, BCKDK, BSG, TTLL12, NIPSNAP3A, FBLN7, ALDOA, EHD2, TGFB1I1, LOC122539214, TTC34, NR1D1, PSMA2, NDUFAF5, ZNF384, PRR11, B3GLCT, CHRM4, SYVN1, KLF5, PHF1, RERE, SYNGAP1, ELMOD2, CHKB, NUDCD2, CCNP, SMN1, RPS12, RHOB, WDPCP, ID3, BICRA, ACVR1C, GTF2H2, TTYH3, FBXO30, PXN, ABHD3, ZNF721, ZBTB6, CEP43, TNS4, ALPP, CLK4, RTN4R, INTS1, EFNA2, DEDD2, ZNF575, IL15RA, ATXN7L2, PARD3B, POLD2, CNOT4, WFS1, MED27, SAP130, MSANTD1, EFNB1, TCEA2, L3MBTL1, SLC38A3, ARL5A, IRF7, TMEM52, H2BC4, ANKHD1-EIF4EBP3, SLC35A3, SWSAP1, PI15, RPAIN, RAB18, SLC5A3, LTBR, RAI1, DBNDD1, FA2H, LRRIQ1, ELF4, RAET1E, ODR4, PHLDB3, MRPL4, NCOR2, TOMM5, SYN2, ZFP36L2, SERINC2, UBE2B, GNA11, ARHGAP33, FLNC, CLU, ZNF410, KDM6B, SLC2A4RG, RPUSD1, EPHB6, INCENP, MFSD11, AP1S2, BTBD8, CAPNS1, ANKDD1A, MINK1, HERC4, WBP2, GLI2, POLR2A, KHSRP, DRAP1, PCDH19, U2AF1L4, PPP1R3D, CCPG1, FAM222B, CKMT1B, MPV17L2, PPAN, CCDC126, IMMP2L, FOXH1, SRRM1, SUCLA2, ZNF362, SACK1H, RSPO4, BRF2, ZNF710, KRABD5, SERPINA1, ZNF875, PCDH1, FLYWCH2, ALKBH8, B4GALT2, SNX10, UNC50, HSF1, TUBA1B, EIF5A2, ZNF655, LGALS9, CDK2AP2, C4A, NPIPB4, PRDM16, NR2F2, MFSD8, ZNF322, DNAAF3, TMEM115, MRPL53, ID1, GLIS2, MAP1S, LTN1, IL22RA1, ZMAT1, TCF7L1, METTL26, NEURL1, TAF6, GMDS, FAR1, SULT1B1, SIX5, TASP1, ADPRM, LASP1NB, WDR72, ADAMTS2, RO60, PRRT1, TAF4, CTXN1, SESN3, TNK1, LY6E, ZNF525, NOC3L, ELF5, TULP3, BIRC2, C1D, MDK, SF3A1, ENTREP3, TP53INP2, MEF2D, ZFPL1, DLX4, RPL28, FAM131C, VASN, IL1RAPL1, KLK6, FNDC10, RPL18A, WBP1, AHDC1, RGS14, SLC25A16, CENPC, GPR137C, ZNF668, RANBP17, CHPF, MARK2, ORC6, ZBTB4, PPP1R9B, TRPM7, GMFB, VGF, REXO1, BAG6, CFAP69, PITPNM2, C12orf60, PLTP, MLLT1, REP15, PPP1R11, GEMIN2, CC2D1A, QRICH1, POTEI, TSEN2, SLF1, ZNF579, SPATS2L, TRAPPC2, SCN3B, DPH6, ZFP14, PDK2, EGR1, SBNO2, PKP3, TCF7, UBE2F, METTL4, NPIPB12, ATP6V0E2, SEPTIN1, IFITM2, H4C15, ALOX5, NGFR, TMT1B, HNRNPA3, CXXC5, PIGF, CAPZA2, NOTCH1, LINGO1, CREBBP, JMJD8, KATNBL1, GPR179, AMY2B, C1orf50, PDLIM1, ERCC5, CDRT4, IMPDH1, KIAA0040, NAIP, FBXO25, HEMK2, DENND1A, SGPP1, SLC39A4, PDIK1L, SF3B4, INPP5J, SSBP3, STRN4, SYNPO, SNRPG, PPP1R13L, OTX1, AKAP19, PAX2, MT1X, PIM3, C19orf47, TMEM14A, C11orf68, RAB3IL1, ALG10, ANGEL2, RNF126, TAPBP, HS2ST1, METTL18, RRM2B, EAF2, TPX2, CEP170B, OTUB1, ARL8A, ZNF678, LNPEP, NRM, CYP2S1, ACTG1, BBLN, ZNF205, GAMT, TNXB, BRSK2, SH3BGRL3, POM121C, ANKRD11, FOXD4L1, CETN3, GCA, TMEM201, CDC42EP1, BMAL2, ST3GAL3, HOXB13, UQCRQ, VMP1, H2BC11, C1QL1, ADGRB2, SIPA1L3, PPDPF, GNG5, MAP3K11, CD276, CYB5R3, LMTK3, NECTIN2, ADRM1, TROAP, CEP295NL, HSPG2, POMP, TRMT11, EDRF1, NADK2, PCED1B, FGFR1OP2, PALM, MKNK2, KBTBD3, ZNF780A, ZFAND1, ARHGDIB, FRS3, FOXM1, BHLHE41, LRIG2, PPP1R3E, PNPLA2, EOMES, PROSER1, GPCPD1, NDOR1, TP53I11, TSPAN18, GRAMD1C, PRMT2IP, EPHA8, MRPL12, SORBS3, GSN, RPE, ZNF121, BTF3, TLE3, PCDHGA10, ZNF302, OSGIN1, MMP24OS, COL1A1, ATN1, RNF44, FBXL19, WASHC4, SPINT1, CDC50A, ZNF112, FOS, MIF, ASTN2, MAMDC4, SEC14L5, HYKK, NPIPB13, LCORL, UNC5A, BCAP29, N4BP2L2, PRCC, MGAT4C, TMC8, TMEM45A, CEACAM1, SMAGP, RDH16, FSCN1, SPACA6, SCAF1, UTP6, GPI, UBC, NR4A2, DPF2, CHCHD7, GLDN, SMIM29, COL9A3, ABCA5, PMFBP1, TLX3, GARIN5A, CEBPD, NOVA2, CCDC86, BANF1, ZNF695, ARID5A, CCN1, NPHP3, AKT1S1, ZNF648, MED15, MT2A, SLC35E3, MAPK1IP1L, CCDC124, LENG9, ACSL6, TRIM52, NXPH4, FOXJ2, MRPS2, TRIR, SAXO3, KLF10, NOL12, PPP1CB, EMC2, PML, CABIN1, HHLA1, WNT10A, TRPV1, TMEM267, MAPRE2, SSNA1, TNPO1, C6orf163, SECTM1, CENPI, GVQW3, SANBR, TPP1, CHAMP1, DMAC2L, CMC2, C19orf53, ZC3H18, CALHM2, GPR108, CAPN5, EIF4A1, CLN8, DUSP2, PODNL1, HCN4, ENOSF1, DUSP8, HIBCH, SUPT6H, C1orf35, ZNF503, CAPZB, ZBTB7A, ZSCAN21, ERCC1, ULK4, MMP15, CNKSR1, CD47, PTBP1, NFIX, MIF4GD, HSPA1A, NAPEPLD, DNAI1, PORCN, ZNF347, NPAS1, ZNF268, CFAP157, PHF21A, PSEN2, NOP53, ARL6, CD55, OR51I1, NHERF1, TMEM234, FAM110A, FAM47E, WDR24, TRAPPC5, LYSMD3, MGRN1, TAF10, HMGA1, COX19, IFT80, NEK7, RTL8C, LAD1, AVEN, CLPB, LAG3, IDH3G, SUV39H1, FOXRED2, FBXO8, YIPF2, RNASEK, PRR36, ZRANB3, CCDC97, FASN, RELA, MYC, MTSS2, DYNC2H1, SH3BP1, ZNF230, FSD1L, BAHCC1, RTBDN, RBM38, SELENOM, ETNK2, LRFN1, RAB5C, GRAMD1A, SCX, ZNF467, CAMSAP3, LGALS3BP, SRRM2, LRRC39, ITGB4, CNFN, SHB, PRKACA, SP2, MYL9, GSKIP, PLPPR2, GDA, WNK4, CATSPER2, CLDN3, NSMF, RHOBTB2, SAXO5, JUN, ALOXE3, RPS15, DDX60, LOC122526780, NAA80, BOP1, CLEC11A, ZNF385A, COMMD6, KRT19, RGMA, SH2B2, RAMP1, TFR2, OSTC, MOB1B, BHLHA15, ZNF789, AP2A1, XNDC1N, RAC3, UBE2K, ZBTB26, SIGMAR1, ELFN1, BAG3, SLC12A7, RMDN2, ROGDI, CLK1, GRINA, ZNF283, BRD4, PTCD3, KRTAP2-4, PRR7, RUNX3, FBXO46, PPP1R18, MTERF1, PGAM4, CAPN15, SNX13, SHISA8, CHRNA10, IGFBP5, RFXAP, CCDC102A, C11orf24, CIC, HID1, EGR3, MAGEA6, XRCC1, RSRP1, ZMIZ1, OAS3, FTH1, KLHL28, MYPOP, HBG2, FAM135A, YLPM1, GSTM1, GAR1, TMEM151A, HMG20B, EIF4EBP1, DCP2, MLF2, FANCL, NUBPL, WNT7B, NRGN, UBALD2, PCGF2, ATG4C, RPRD2, TMEM161B, ZNF672, YBX1, SHTN1, SACM1L, TM9SF3, SF3A2, MAPK7, IER2, EEF1A2, GABRD, PHF12, SAMD1, EEF1E1, SNRPA, LIG4, CLEC2D, PTAR1, TMEM51, ZBTB17, FBRS, ZNF527, PIAS4, CHURC1, IQSEC1, AGPAT2, KITLG, CCDC148, IRF2BPL, SSTR5, CCNO, FPGT, CASD1, DNAH14, PTPRS, SUGT1, CCDC62, ZFP2, OST4, ASF1A, TONSL, MLST8, MFAP2, TUBD1, ZFC3H1, S100A13, KLK1, MUC3A, PLEKHG2, ART5, SCAF4, PTCD2, SLCO1B3, ESCO1, MAPK3, LTBP3, RNF208, ZNF248, TAS2R3, GGH, GPC1, PIGT, TEX30, BCAR1, GNAI2, MON1A, PCSK4, NUCB1, TICRR, B9D2, MRPL33, FAM167B, SRM, OBSL1, KANSL1L, SHISA5, NGRN, MAST3, UBAP2L, BCL3, DUSP7, TOMM34, SPHK1, GAS2L1, TUBA1C, COL6A1, CCNK, GLS, TOP6BL, BCORL1, SLX1A, TBC1D10A, ZNF222, STARD4, ZYX, ZFYVE16, BET1L, VPS13A, UBE2S, PHTF2, EEF1AKMT2, RHEBL1, MYD88, ANGPTL4, LYRM7, GOLGA6L4, VWA7, MAP4, ADAM32, WIZ, KCTD7, C4orf33, CXCL16, ZNF548, CCDC30, FAM89A, RAD23A, SLC7A11, CYSRT1, CABP1, SERAC1, PHC1, MAZ, G2E3, PARD6B, ALG10B, TNS2, CRLF1, RAB11B, MAGOHB, HSPB1, AASS, TSC22D4, ORC4, NMNAT1, AGL, CTSD, SP110, TOX2, RIN1, MAP1A, STIMATE, MIEN1, SPRED3, LCN2, DYNLT2, MARK4, CSAG1, ARID1A, UBE2L3, PCBD1, RTN4RL1, FSIP2, IER5L, ZFP36L1, SOX9, CLEC18A, GRHL3, ZNF397, CLEC18C, CNOT3, HMGN5, SYDE2, CHERP, ZC3H3, IER3IP1, AGPAT1, ERF, MED25, C1orf159, WBP11, ATOSA, GSK3A, FLCN, PIP5K1C, PIBF1, PTPN18, CHRNB4, NKD2, CSTB, CD226, PSMF1, TRAF3IP2, FOXL2NB, ZNF469, DIPK1B, HNRNPUL1, H2BC15, IL12A, SYNGR3, LSR, C18orf54, CMIP, SLX4, POMGNT2, KRTAP2-2, SP5, DOT1L, ZNF594, PPP1R3F, PLXNB2, MTMR8, ZNF213, KRTAP4-12, IRS2, SEPTIN5, EMC6, WASF1, PGAP1, SFN, MYBL2, TNRC18, MBD4, SLC35F5, MTX3, TIA1, ZNF653, CRAT, USB1, MDFI, PLA2R1, NUP42, RASGEF1C, PRR12, UBE2W, APLP1, NINJ1, SCNN1D, SNAPC4, CCDC180, EPS8L3, SNAPC2, FRK, APH1B, ZNF519, NHSL3, HOXA3, MUC20, PLBD2, SERPINI1, TUBB2B, RPS29, ZNF483, ACD, CEP44, ATM, MOB3A, TESK1, KLC2, H2AC11, PFN1, COL17A1, CIMAP1B, NBPF20, GJB3, KLHL27, RAB3A, ZNF599, PACS1, INSL3, SLC22A13, ACTMAP, NOTCH2NLA, GRIN2D, MOSPD3, DYNLRB1, LMBRD2, HELB, UBR1, ZNF649, LOC389831, SPRED2, BRD2, MMP28, RPS6KB2, IGFBP2, UBTD1, MUC16, RECQL, DMTN, MROH7, RHBDD2, TUBA4A, LSM5, ZFP36, NDC80, NOS3, UBALD1, AQP7, RBM10, KDELR1, VEGFB, NOPCHAP1, NUP62, LIN7A, PTRH2, RNPEPL1, MED16, KIAA2013, CSAG3, TRPC1, ECHDC1, ZC3HAV1L, LAMP3, ZMIZ2, TARBP1, GATA6, MTERF3, GCNA, CDH3, SGTA, SULT2B1, UFL1, FLOT1, OCEL1, FCHO1, RRBP1, THAP6, LRFN4, LYPD3, PCMTD1, HOXA7, NFIC, ZSWIM1, SLC60A2, MAGED1, MED19, VARS1, CBX4, SDC3, IFITM3, YY1AP1, DEPP1, BRWD1, GLMN, UNC5B, NAT16, FBXW5, ZFAT, PPP1R15A, CDKN2A, EFCAB3, NHLRC3, FOSL1, OR51B2, FAM171A2, SEPSECS, DCHS1, C19orf81, GIT1, TMEM139, LIPE, PIDD1, MBD6, IRF2BP1, PPP2R3C, RARA, NYAP1, TRNT1, B3GALT9, SCAI, KLHL33, LYSMD1, CGB7, PRTN3, STX7, PYM1, MKRN2OS, NDUFAF7, ZNF414, LRR1, CRTC2, ACTN1, SNX16, CHAF1B, ETNK1, NHEJ1, CFAP70, LRRC69, DAGLA, PSMA3, TXK, SH3GL1, GATAD2A, DPY19L3, TRAF7, TRIM23, NPW, POLR2F, ATP5F1E, TMEM60, DNAJC24, GPLD1, HCFC1, JHY, ARAF, DENND1B, ZNF234, IGIP, MAP3K6, RTN4RL2, RAB7A, MCOLN3, DLGAP4, DPP7, SRF, FEZ2, SOWAHA, SOX13, GDF15, USP2, NDUFA13, UBE3D, GATA3, SNAI1, SCOC, RPS26, XPO1, TSLIG1, H2AX, MAP2K5, PKMYT1, MEN1, SLC9A4, DCPH1, UPK1A, CUL5, GDI1, ST7L, GRB7, ABCB6, DTX2, NHERF2, CHRAC1, CDK16, MYADM, ZNF576, YY2, CRACDL, SNRPE, KLF2, RABGEF1, POGLUT1, PRR14, VAMP4, RTL8A, MSH4, TMEM59L, PTBP2, FXYD5, FOXK2, ZC3H4, TMEM167A, AVPI1, SAPCD1, TNFSF12, TMEM116, HYCC2, AXL, COL26A1, NELFA, IGF2, SMPD4, CDK5R2, SLC7A5, NMB, C5orf24, TLCD5, NDUFS8, DCP1B, CACNA1H, KIF12, ZNF417, EGR2, KLK10, DACT3, LSMEM1, CBFA2T3, WNK2, C6orf132, ADAT2, EED, TIMP3, HOXB8, HOXA1, ZNF780B, SBK1, NPIPA2, SUSD2, GNG13, CATSPERB, LRRC49, C1R, MDC1, NHLRC2, TMEM135, UBL7, GATA2, CAVIN4, TTC39B, MUC12, ZNF770, MTA1, LHX2, HR, ZNF487, BCAM, CTF1, MBOAT7, C5orf63, GIN1, NBEAL1, CENPK, FOSB, P2RY1, ZNF777, MED31, CCDC107, AKNA, GPHRB, LRFN3, FBXL2, EGLN2, TRIM8, PAF1, TSKU, COMMD10, PRRC2A, CITED2, PSMD8, VPS72, ABCD1, SELENON, OGFR, SMTN, GJB5, SCRN3, DNAJC4, PIGW, ZNF865, CSRNP1, EEFSEC, ZBED8, ESAM, ZNF91, NPRL3, TAS2R4, CIZ1, TMEM106A, CAVIN3, ADGRL1, RAD54B, ATPSCKMT, CYP2D6, TGFBR3L, OLFML2B, LSM11, ZDHHC8, SAMD4B, EPN1, OLFM2, TAMM41, ZNF580, CCDC74B, PRAF2, TUBB2A, MTG1, MRGPRF, YIF1A, CLPP, CDHR3, ARHGEF10, DAG1, PPM1K, PPRC1, ZBTB45, RSAD2, PTGR2, ACTN4, TECR, APOBEC3A, SETD1B, S100A11, LIN7C, C8orf76, INSIG2, HECTD3, H1-0, KATNB1, KCNF1, YIPF4, TAGLN2, EIF5AL1, MUC1, CPLX1, SMIM13, FBXL16, DBN1, COL18A1, CORIN, GPX4, DLX2, TVP23C, JUND, EID3, ABCA2, GPR153, NPIPB11, TMEM63B, NUMBL, UBE2C, CDT1, TOB2, SYT8, SLC25A22, VWA5B2, ARC, FERRY3, CRBN, KIAA1586, CSNK2B, ETV4, HCFC1R1, MIGA1, ADPRHL1, CLPTM1, F8A3, ERG28, RABGGTA, ADGRV1, STPG4, TOB1, MOSMO, SHISA4, R3HDM1, CA8, TAF3, TTC32, FNTA, CALCRL, MRPL37, B4GALNT1, THAP8, UBA7, PTMS, CLIP3, ZBED5, GPR3, MZT1, CDH8, RASGRF1, TMEM170B, SRP19, RNF214, TRMT13, ACYP1, SRP9, PHLDA2, MRPL46, PRRT2, CDX2, CAMK2N1, POLR2J2, ZNF573, C3orf52, CBX3, PSMD9, TRIM24, RBM7, REEP6, SH2D3C, GLYCTK, DOP1A, RUSC2, MSI1, LRRK1, MDH2, SLC27A3, RITA1, KRT81, TMEM168, TICAM1, NME2, ZNF431, ZNF518A, TUBB4A, SETD6, CLIP2, POLR2M, PILRB, BMI1, PDE4A, POLR2E, CDKN1A, ZNF574, LHX6, FGF5, ZNF628, RHOF, GYS1, CDA, MTBP, PGLS, DUSP1, PEDS1, NUF2, EPN3, LIAT1, BORCS7, MRPS28, TEFM, NTSR1, HGH1, AAMDC, GFY, RIT1, ACTR3C, ODF2L, TTLL1, CIB2, MATR3, FAM241A, SIX3, KCND1, NDUFB8, TGFB1, BCL9L, SMN2, RAC2, CASKIN2, SHKBP1, PUS7L, IQSEC2, RRAS, SPACDR, PLP2, FOXP4, CCDC144A, TJP3, MTHFD2L, AUP1
